Paper: PMC12714440
Source: Rummagene, which extracts columns of genes from supplementary tables. Genes are given as human symbols even where the study used another organism, and not in the table's order.

Column: 10-1055-s-0044-1789589.nxml-Table_2-Genes; 10-1055-s-0044-1789589-s2451844.xlsx-Genes_and_categories-Genes
Genes (7): ACKR3, CCL22, CXCL13, CXCL8, CXCL9, IL17A, USP13
